Gene lists read by software from the paper's tables and supplementary files (Rummagene). Names were converted to human gene symbols, whatever the organism studied; row order is not kept.

Genes (400): TTC9, OTUD7A, BMPR1B, TMEM117, CHRNA7, CXCL8, SYNDIG1L, RAB17, LYG2, IL6, PACRG, SCNN1B, SNTN, SEMA5A, CST7, CLPS, BTG4, POU3F1, SPIC, MAS1, PDE4D, NTRK2, RHBDL3, CACNA1D, ASCL2, DBX2, BIRC7, IRF6, TAFA4, SLC25A29, BTC, ZP2, SYT8, AREG, GRK5, NR5A2, GRPR, TDRD5, NPC2, TMED6, LGALS3, TBX21, SUCNR1, C7orf57, LPAR5, STRA6, PFKL, MAP7D2, SCD, MAMDC2, CDH1, GRIK2, ESYT3, IL16, CCL4, WFIKKN1, SLC35F3, VLDLR, HELT, FAM3B, EXOC3L4, GLIS3, KIAA1549L, ZBTB7C, PAX5, BTNL2, QPRT, SESN2, HMGA2, SUSD1, MSC, ADAMTS3, ADGRG1, DIO2, RELT, SRL, KCNIP1, SEMA6A, SLAMF8, GM2A, ZP3, TNNT2, IL1B, ELAPOR2, TRAF4, STMN4, DRC7, PLAU, SLC35F2, KRT75, FER1L6, ENTREP1, UMOD, CENPO, TNIP3, TAC1, CDH8, BHLHA15, CFAP221, PKP2, IGFBP5, LRP4, KCNT1, PLCL1, FOLR1, SPOCK3, WDR72, FOXL2, EPCAM, NOG, SSX2IP, DNMT3B, DAZL, SYCN, SLC16A3, GRIN2B, PLD4, CCR6, CCL19, DHCR24, COL25A1, DCBLD1, KCNQ1, CTLA4, PHEX, ITGB1BP2, PLCG1, HEPACAM2, SYCP2L, IL4, VRTN, EIF4E1B, GUCY2C, CNTN4, ANKRD34B, LHCGR, LINGO3, CSPG5, ANKRD9, DMRT2, PDE11A, ARID3C, SLC23A1, KCNA4, CXCR1, WIF1, REEP5, SCTR, ATP8A2, GATM, APOH, TNR, CCNA1, LRRC73, CTSA, IRX2, TENT5C, PRIMA1, SLC9A4, VXN, PRSS3, BLVRA, MFAP3L, PABPN1L, TYRP1, IRF4, WNT4, CHGB, FBXO43, CARTPT, INHBA, PLEKHA6, NRIP3, GRIN2C, CD79B, CXCL13, TRHDE, STC1, CCNO, PLCD4, TPH2, ABHD3, SLC5A6, SPACA1, PCSK9, THBS4, TRIM36, LRTM2, SDSL, PSIP1, ALB, SCUBE3, B3GALT5, FLT3, FABP1, LRRC18, LHX4, SLC26A7, VSTM2B, LMBR1L, SERINC5, HSD3B1, KPNA7, BMP15, MARCHF3, FOXN1, GFRA3, HSD11B2, ST8SIA1, SORL1, ADGRG7, WEE2, RLN3, NIPAL4, PTCH2, MATN4, OSGIN2, POU2AF1, CLCF1, SLC2A12, SLC8A3, ZNF536, H2BK1, LYPD1, SH3RF2, HS3ST3A1, RAB11FIP4, HEY2, SPP1, NANOG, SEC61A2, RGS6, PRXL2A, ADGRG2, WNT6, PHLDA1, SLC13A2, CSTA, NRG1, FADS6, MACC1, IGF2BP2, MAP7, PHF24, SMC1B, ADGRD2, AMIGO2, ASIC5, CA7, ADAM23, KDF1, SLC38A11, ASZ1, GALR3, STEAP4, ISM1, GALNT6, MYL2, ADAMTS4, INHA, FDXR, RMDN2, ALDOB, DNAJC6, CXCR5, GPR39, CGA, CA9, SLCO3A1, SHOX2, TOX2, NEURL2, AICDA, KLHL23, CTRB2, BEGAIN, ADCY3, MYOC, NLRC3, ATP6V1G3, SEMA3E, OBSL1, SKP2, POMC, CACYBP, AHRR, TRIM14, GPC5, NMNAT3, SGK2, ELAVL4, ARG2, PLCH2, IFNW1, HSD17B7, VSNL1, TNN, SLC34A2, ZP4, CSMD2, GRAMD1B, ART1, IL18RAP, P3H2, SLC5A8, GRXCR2, IL22RA2, ZNF385C, C14orf39, TM6SF2, RORB, KCNA3, PLBD1, CRACDL, TNFRSF13B, GNS, DNASE1, CALHM4, DPF3, CRACD, SLCO4C1, VWC2L, GALC, EHF, NECTIN1, MARCKSL1, SACK1F, CNTN6, VEGFA, IL21R, SH2D1B, ELAVL2, GREM2, CYP1A1, CHST8, HPD, XIRP1, HHIPL2, FOSB, CSF3, LPL, PTRHD1, RGMB, KCNH2, MGARP, WNT2, P2RX2, GPR12, TDRD15, JCHAIN, LMO3, LACTBL1, FIBIN, SYT17, LYPD6, PGF, SLAMF1, AMY2A, GAD2, PTHLH, PTCHD4, RASD1, LAPTM4B, SIDT1, CRHBP, NEIL2, PTH, SOX3, KCNK2, KCNMB4, CFTR, C21orf58, PLTP, TSPAN8, MOB3B, NR5A1, IHH, GUCA2B, SCAP, LETM2, MLNR, MCTP1, SLC25A47, PLEKHH1, NEFL, IL5RA, SLC5A5, FABP4, IL4I1, DYDC2, TMEM72, FRK, IRX5, ELMOD1, MAP2, RORC, GNAT3, ORM1, ESRP1, DMRT3
Column: 40104_2024_1019_MOESM4_ESM.xlsx-CL_F1_vs_IL_F1-Gene_name

Genes (463): OTOP2, BSND, KCNG3, HHIPL2, CTSA, MSMO1, FAT2, C1QTNF12, SLC6A6, DCDC2, FDXR, SPO11, LETM2, KRT75, RELT, GNS, SLC8A3, PRXL2A, SMCO3, IHH, ABCG4, CTNNA2, LMBR1L, MSC, MARCHF4, RNF128, LRP2, SFTPA2, ADCYAP1R1, ORM1, ISM1, TNR, MPL, ASZ1, ERP27, NR5A1, ADCY3, GEM, TMEM52B, IRX4, FN1, GABRB3, LTC4S, HAPLN4, SCN9A, SLC34A2, CENPL, GABRR2, KCNC4, LYPD1, EPHA8, RGS13, SEMA3E, SLC5A5, PLEKHN1, KHDRBS2, GIPC2, ESM1, SOX21, ADGRD2, NOXO1, PROK2, LNPK, UTS2, ISL1, MYO5C, TGM4, TMEM182, ELFN2, SHISAL2A, TNIP2, PPP1R27, SLCO2A1, VWC2L, EGR2, LYG2, CHODL, MYLK2, GDF9, RGS6, DHRS9, KCNE5, MT3, LINGO3, ELAVL4, ENTREP1, DUSP4, RAB11FIP4, ROS1, RIN3, SLC2A12, SBSPON, ICOS, QRFPR, HSD11B2, GLIS3, WNT7A, TMEM121, B3GAT1, GCGR, INHA, BTNL2, AHRR, CACNA2D3, FRMD5, TC2N, TCERG1L, DMRTA2, RMDN2, NRG1, HHIP, IL11, SAXO1, TFAP2A, INSM2, RGS16, KCNH2, RAPGEFL1, EAF2, ADAMTS3, TDRD9, CALB2, WNT16, PRDM13, AMIGO2, CRACDL, OBSL1, DBX2, CCKBR, CLPS, GADD45G, CHRM5, GRAMD1B, CYP11A1, COXFA4L3, EGLN3, ADAMTS9, ZAR1, MT4, PKD2L1, ASIC5, B3GALT1, ST8SIA1, NCAN, COCH, ADRA2A, PTGS2, TBPL2, SLC16A12, IFNW1, ST6GALNAC5, NSDHL, NPC2, VSIG1, JAKMIP3, OPRD1, MMP11, KSR2, SLC2A14, FOSB, AHSG, WDR17, MMP1, TTC9, PLCD4, KIT, SLC38A3, DCBLD1, HTR1F, ADAMTS4, SYTL5, SLC26A9, PADI1, NETO2, VIPR1, SLC13A2, PRLH, GRIA1, NME8, NKX6-1, FAM3B, SLC16A6, SLC17A6, KCNA4, SLC7A11, TFAP2C, SYNDIG1L, DLX2, AVP, SLC2A9, MB, CPM, DUSP5, TPPP2, NKX3-2, MNX1, ZP3, SKP2, CACNG4, ARG2, ADRB1, PRLHR, SCN5A, DOK4, SMPX, RFESD, SESN2, C8B, KLHL23, WNT1, KCNQ5, CRACD, SPOCK3, CHRNA9, SPOCK1, MYO7B, LHFPL3, ITGB6, PTRHD1, VSNL1, ACSL3, CRABP2, NGEF, USP35, GUCY2C, ITGA6, HS3ST3A1, NXPH4, SCAP, PLBD1, TRIM14, ANKRD24, LSS, GPC5, PLCXD3, KIAA1549L, DHCR24, GABRA3, KCNT2, FGF19, PLEKHH1, SLC38A11, GRAMD2B, NCS1, GABRA4, ACVR1C, ITGB1BP2, ABRA, TNN, PAX3, HRH3, FOXN1, GATM, APOA4, PIWIL1, THBS4, TECTB, RHBDL3, FGL2, CDHR1, SLC35F2, PKP2, LRP8, CHRDL2, SORCS3, GAL3ST1, LHX1, IRX5, SPACA1, TRIM29, CBLN3, DRD4, TAFA4, OSGIN2, ALK, ANGPTL4, NPY, NIPAL4, NELL1, APOB, FRK, HNF4A, PLCH2, GABARAPL1, HELT, LRTM2, CHGB, CDH8, FGF1, RUNX2, ASCL2, CSMD2, ANKS4B, SHOX2, C6orf58, SLC29A4, GALC, HEY2, CALCA, CNIH3, TSHR, TBX19, SPDEF, CELSR2, PGF, PTPRZ1, ZBTB7C, ARC, CENPO, FKBP6, CRB1, LPAR3, TNFAIP6, CACNG5, SCG2, ABCC8, AQP5, NR4A2, SPATA22, ODF2L, IFT56, CBARP, HSD3B1, LRRTM3, SLC32A1, GRIN2C, ABHD3, LDHA, MOB3B, SOWAHA, STRIP2, SLC6A17, PLXNA2, FDPS, CNTNAP5, ENO2, PRIMA1, CLTA, CSPG5, DLGAP3, DNAH12, MBL2, NEFM, KLHL35, LMO3, DRC7, SUSD1, ASB9, SCT, HEBP2, SOCS3, NOS2, INHBA, TFCP2L1, TWIST1, TP63, CNTFR, DIRAS1, SLC26A3, ATF3, ADCYAP1, CYP3A5, PHEX, TLL2, LHCGR, SLC25A29, GRIA2, FGF23, DPF3, CSF3, RBFOX3, WFDC1, MOGAT1, GPT2, GRM2, SLC16A3, RGS8, NRXN3, SLC26A7, SACK1F, P2RX2, ELFN1, WIF1, RXRG, MAP7D2, CDKN2B, FIBIN, SORL1, RIPPLY2, CNTN5, B3GALT5, LRRC56, HTR1A, NFASC, CYP24A1, COL22A1, SORBS2, PFKL, HES2, GALR3, SLC5A6, MYBPHL, SUFU, UMOD, SRL, CACYBP, OLAH, SLC26A4, GRK5, SNAP25, IL33R, SIGIRR, CSDC2, REN, LONRF2, POU1F1, IGSF9B, IL19, PTPN5, NR5A2, PLEKHA6, PSIP1, NANS, PLS1, MMP13, POMC, CEMIP, TCF24, SHISAL1, CASR, SH2D5, COL25A1, TOM1L1, APOC3, C6, CARNS1, DMGDH, PTGDS, RGMB, AKR1D1, NPTX1, CBLN2, KCNT1, RHPN1, SLCO3A1, SCARA5, PDE4D, ZNF536, STRA6, DSCAML1, PLXNA4, SCTR, HEPH, VLDLR, MCTP1, NMU, SNTG1, DMRT2, PIP5K1B, AGBL3, B3GAT2, C2CD4C, HMGA2
Column: 40104_2024_1019_MOESM4_ESM.xlsx-CL_F1_vs_CL_POF1-Gene_name

Genes (258): AQP5, CLCA2, BRDT, VOPP1, CASR, CACNG5, AQP4, ISM1, GRM3, GDPD2, GRIA1, SCN9A, PTPN5, MARCHF4, MYO7B, CAPN8, TWIST1, KCNG3, NCAN, DMRTA2, NIPAL4, PTPRR, HSD3B1, GABARAPL1, LRRC17, IQSEC3, FBN3, EPCAM, ROS1, CYP1A1, STRIP2, CNTN5, FABP2, SCX, FAM13A, GNAT2, ERBB4, NOXO1, NUAK2, NRIP3, CAPN9, LHX2, NDST4, TOM1L1, LHFPL3, MMP11, RNF128, HTR1F, WNT1, DSG4, C6, MOGAT1, OTUD7A, MYLK2, SMPX, PROK2, VIPR1, RUNX2, MCTP1, MARCHF3, CYP17A1, DLGAP3, FAM222A, CACNG4, WNT9A, GRID2IP, TECTB, OSR2, SALL4, HAPLN1, ACTA1, MYL2, CPO, DMP1, SNAP25, CIDEA, LHCGR, LRP8, NME8, GABRR2, FSTL4, PLTP, CYP3A5, NR1H4, SH2D5, MYOT, GRIA2, KCTD4, PLP1, APLN, FGF1, FGF14, CALB2, SYT17, SLC38A11, RLN3, CDKN2B, GRPR, KSR2, CDH18, IFT56, TMEM52B, CYP19A1, RELT, NEFL, DRAXIN, SHISAL1, BDNF, SLC26A9, APOA4, SLC16A3, NPY1R, C1QTNF7, NELL1, TRABD2A, SPOCK1, EMILIN3, HAPLN4, APOH, WNT6, CBLN2, SHOX2, GJD2, GATM, NXPH4, GDF9, GRM2, ADCYAP1, MMP13, DUSP4, MT3, EGLN3, RIMS4, SVOPL, SLC15A5, DRD3, SLC6A17, LRFN2, FOXD3, TENM2, IGF1, PDC, KCNA4, PHF24, ADAMTS4, ADORA1, PPP1R14C, CPA6, CA9, SV2C, FBLN5, SOX21, HES2, VAT1L, HRH3, ABCG4, CCN1, CARNS1, NMB, SLC38A3, CHST8, GCNT3, GFRA3, STK32C, CYP11A1, KCNC4, PLA2G4F, ISL1, PRDM13, PAPPA2, MYO5C, CBARP, PLCXD3, CSDC2, FGF16, RAPGEFL1, SNCB, HMX3, HTR1A, PTPRZ1, RHPN1, CHRNA4, CHRDL2, TRPA1, TYR, DNMT3B, ECEL1, NEFM, TNIP2, NR5A1, ESR2, CUX2, PTGDS, SLC24A2, KIF1A, HSPB7, DMRT3, CARTPT, CALCA, PRLHR, ACTC1, PTGS2, GRIN2C, TMEM121, CHGB, CCK, CLCF1, SV2A, ZNF536, SYTL5, KCNQ2, LRRTM1, COL8A2, NPTX1, SLC45A2, LRATD1, NKX3-2, ACSL3, PRPS2, SLC6A7, IGSF9B, MYOM2, ENO2, RFX6, RGS16, TSHR, TMEM117, CCKBR, SP9, SMCO3, RGS8, WFIKKN2, SLC26A3, DMRTB1, SPINK6, PDK4, SRCIN1, SLC26A7, DRD4, RNF182, SAXO1, B3GAT2, TMEM182, ESM1, APCDD1, TM6SF2, FGF23, EGR2, LPAR3, GPT2, BHLHE23, THBS2, SLC2A14, HMGA2, PLS1, B3GNT7, CENPO, EML5
Column: 40104_2024_1019_MOESM4_ESM.xlsx-IL_F1_vs_IL_POF1-Gene_name

Genes (7): LRRN2, PIGR, ANGPTL3, IL22RA2, SPIC, CRHBP, SYT8
Column: 40104_2024_1019_MOESM4_ESM.xlsx-CL_POF1_vs_IL_POF1-Gene_name

Genes (6): PTGS2, LHCGR, CTSA, LDHA, HSD3B1, RLN3
Column: 40104_2024_1019_MOESM5_ESM.xlsx-Sheet1-Additional_file_5_Primers_used_for_quantitative_qRT-PCR

Genes (167): DCT, KRT5, FHIT, ABAT, LDHA, MGST1, PTPN6, APBB1IP, HINT1, ALDOB, FMOD, BHMT2, FABP3, RBM6, AK4, ARMC8, GNG10, CMPK2, GLS2, ATP6V0A1, PRKCB, AP2S1, AFG3L2, ARHGAP45, TAPBP, FERMT3, CRIM1, UBE2L6, PCK1, ANTXR1, ATP6V1C1, AGPAT3, COX7C, PSMD6, ANO10, CYBB, PLS1, BIN2, ASNS, PTPRC, SYNGR3, VAV1, PTX3, DYNLL1, XPO4, GPAT3, LSM8, GPHN, TAP2, FABP5, CTC1, ARL6, STOM, FDX1, RAB6A, RAB37, FMNL1, GNAI2, CPXM1, HCLS1, ARPC4, BCL2L15, AEBP1, AGMAT, TGM3, AFTPH, HSP90AB1, IL16, HLA-DMA, IFIH1, POLR2J, GMPR, ROMO1, MAN1A1, NCALD, IER3IP1, SMIM20, POLR2H, IRF5, PPIF, MMUT, ATP5F1B, ADAM10, CKMT1B, VDAC1, H2AX, CRYAB, PSMB2, GK2, DMXL1, ATP6V1H, DNAJB12, FBP1, SEC11A, ANKS3, CD44, PIK3CD, LYG2, LLGL2, ARSB, ATP1A3, SERPINB10, HPS5, MSRA, FBP2, LCP1, HSD17B11, SLC4A4, DTX3L, OSBPL1A, CEP170B, SERPINB1, MPC2, FAHD1, SLC25A5, COPZ1, TRADD, ATP6V1A, CD81, RMND1, TUBA4A, ATP6V1E1, LY86, SLC25A10, OASL, DOCK2, MT-ND3, CTSH, NDUFAB1, NDUFA11, PIGR, ATP6V0D1, SEC61G, PARP14, AP1S2, GBP1, GDA, SURF4, ATP6V1D, RAB32, FAP, RALB, HSPA9, CALB2, PSAP, HDDC2, RDX, P4HTM, VNN1, ATP6V1B2, CHP1, LIMD2, PUM3, CPZ, PIKFYVE, UQCR10, HK2, SLC2A3, CCL26, ATP5MG, LBP, IFI30, CTSC, PTDSS1, MYO1G, PPP3R1, FAH
Column: 40104_2024_1019_MOESM10_ESM.xlsx-DAPs-Gene_name

Paper: PMC11083957
